Paper: PMC4379398
Source: Rummagene, which extracts columns of genes from supplementary tables. Genes are given as human symbols even where the study used another organism, and not in the table's order.

Column: supp_msu395_SUPPORTING_FILES1.pdf-1-NDRG3
Genes (12): CEP250, DYNLRB1, EIF6, ERGIC3, GDF5, MMP24, PHF20, RBM12, RBM39, ROMO1, SACK1C, UQCC1

Column: supp_msu395_SUPPORTING_FILES1.pdf-2-Unnamed_2
Genes (11): DMBX1, DPYD, FAAH, HYI, KDM4A, MED8, PTBP2, PTPRF, RAD54L, RPL5, ST3GAL3

Column: supp_msu395_SUPPORTING_FILES1.pdf-2-2
Genes (5): ATOH8, PTCD3, RNF212, SPON2, ST3GAL5

Column: supp_msu395_SUPPORTING_FILES1.pdf-8-ST3GAL4
Genes (6): BARX2, CHN1, ETS1, FLI1, KIRREL3, TMEM45B

Column: supp_msu395_SUPPORTING_FILES1.pdf-10-Unnamed_1
Genes (9): ASTN2, ATP6V1G1, CDK5RAP2, LHX3, MEGF9, PAPPA, TLR4, TNFSF8, TRIM32

Column: supp_msu395_SUPPORTING_FILES1.pdf-11-JAGN1
Genes (14): ALKBH2, FKBP2, HBS1L, KCNK10, KCNK2, KY, LITAF, MFSD2A, MYB, SETD2, TAF5, TEKT2, TMEM74B, TPMT
